Gene lists read by software from the paper's tables and supplementary files (Rummagene). Names were converted to human gene symbols, whatever the organism studied; row order is not kept.

Genes (9): RUNX2 ACTB SOX9 COL2A1 ALPL PPARG PLIN1 CEBPA ACAN
Column: main.nxml-Table_1-Target_Gene

Paper: PMC12722978
